Gene lists read by software from the paper's tables and supplementary files (Rummagene). Names were converted to human gene symbols, whatever the organism studied; row order is not kept.

Genes (16): AKT1 EGF EGFR ESR1 GRB2 IGF1 IL6 INS JUN MAPK1 PIK3CA PIK3R1 PTPN11 SRC STAT3 VEGFA
Column: mmr-17-03-4253.nxml--Gene
Caption: nodes and 4,525 interactions, of which 5% of nodes (16 genes; Fig. 3 and **Table II**)  Key hub genes selected using topological parameters like BC, degree, and Eigen vectorEGFRESR1SRCAKT1STAT3IL6EGFVEGFAIGF1JUNPIK3CAINSMAPK1GRB2PIK3R1PTPN11

Paper: PMC5802197
